Paper: PMC12890526
Source: Rummagene, which extracts columns of genes from supplementary tables. Genes are given as human symbols even where the study used another organism, and not in the table's order.

Column: jciinsight-11-191990-s036.xlsx-Figure_4F-Gene
Genes (1458): TIMP3, GYPC, SNX9, MED13, GTF3C6, NHLRC3, UBE2E2, MT-CO3, POMP, HMOX1, NPTN, BIN1, FNDC3B, PAG1, PLAC9, TNFRSF19, ADRA2A, DAAM1, CST6, NCKAP1, P4HB, FNIP2, NFIB, RGS3, SNRPA1, ANP32B, SAT1, AFF4, MICAL2, HSPG2, ANAPC5, SNRPC, RHOD, INSIG1, PPIA, A2M, TIA1, TMSB4X, RBM6, INTU, PGAM1, PER2, TXNDC5, DDX17, SH3BGRL3, COPZ2, DNAJB1, ITM2B, TXN, TTC28, RPL29, P4HA1, ATP5MJ, DSEL, NDFIP1, RIN2, B3GNT2, NEK1, ZMAT3, IER5L, ADARB1, ADK, P3H1, TSC22D2, PTPRG, COMP, TMBIM6, NUFIP2, LGALS9, PLS3, SNAI2, PARP4, RUFY3, INTS6, SLIT2, CILP2, VAMP5, BRAF, CFL2, EIF2AK2, ROCK2, SLC12A8, IRAG1, CSGALNACT1, SLC6A6, SASH1, SAT2, PLEKHA5, ATP2B4, MAPK10, ATN1, TLE5, AHNAK, ADIRF, NUPR1, GPATCH8, NCAM2, USP22, UBE2L6, CYP1B1, HEY1, N4BP2L2, CRIM1, SURF4, PBX3, PRRC2A, FAM168A, PHC3, SPIDR, FAAP20, LRIG3, LPP, SEMA5A, STT3B, AEBP2, FOSB, RPS17, NDRG1, SMG1, COL1A1, PDIA4, TKT, ICAM1, MT2A, GAS7, ZCCHC14, GLG1, GPM6B, SULF1, CD83, C2, EMP2, NR2F2, DDX3Y, STEAP1, CXCL8, SELENOM, ADAMTSL2, FLNB, CAV1, HLA-DPA1, CACYBP, PRICKLE2, CCT2, LNPEP, NOX4, SFPQ, MRPL52, PANX1, HSPA4, SLC12A2, EBF2, DGKI, GLIS2, UQCRC1, CDO1, RIPOR3, VPS13B, DUSP1, EIF4A2, TMEM256, MYDGF, CLIC1, NID1, SLC43A3, IFI6, COL5A1, MYC, ANKRD36, MAP1B, RORB, COXFA4L2, RASGRF2, POU2F2, ARL4A, CHI3L1, LOX, SLC66A3, ARHGEF12, PSMC5, SERTAD4, SEC13, FILIP1L, ENY2, LRRC32, CD74, LUM, SP100, CALU, CLEC2B, RBFOX2, BTN3A2, STX7, FTH1, TJP1, AK1, COX7A1, HLA-DPB1, BASP1, SIK3, RBM5, ANKH, PCBP2, LTBP2, SKIL, WNK1, ID2, PRMT1, UBE2L3, RALGAPA1, COX5B, PHLDB1, GATA6, RPL31, C7, RARRES2, PSMB1, FGFR1, MMP13, CLDN11, BOC, MDK, CSRP1, GNAQ, MYO6, VCAN, MBTPS1, PCDH7, RHOBTB3, SOX5, ENTPD1, ATP5PF, HPCAL1, MT-ND3, SENP7, MXRA5, GSTO1, PLAU, DLG2, CYBA, KMT2E, WASF2, MPDZ, SMYD3, DBI, SCG5, RPL7A, RPS4Y1, USP47, SORBS1, FRZB, SPAG9, SH3D19, SENP6, ATP5MG, FAM20C, PLIN2, ENG, NFIX, CBFB, SLC39A14, ID3, CDC42BPA, SLAMF8, PELI2, NFATC2, TNRC6C, KLF9, LRRC17, RPS28, SPOCK1, PSMB6, THRB, CITED2, ITGA8, CBLB, SPON2, CCL26, ABI2, BBLN, RACK1, SGMS2, TNFAIP3, ATP2A2, EDIL3, PRDM1, TCF7L2, HSPH1, DDAH2, DYNC1I1, RPS15, FHL2, SCARF2, GNAS, RPLP1, BCAT1, WDFY3, FKBP1A, SPIN1, SSR4, RYK, HLA-DRB5, TEAD1, CD9, CCL5, CEP126, RPS4X, TYMP, SSPN, NME1, MDFIC, TPST2, ITGA10, STC1, CIRBP, SGK1, SAMD11, SYNE1, BHLHE40, HNRNPH1, ZFAND2A, PPP3CA, PDCD4, LGMN, UACA, CYB5A, COL6A1, ARB2A, CFH, TP53RK, HES1, H3-3B, NKTR, IFIT3, TIMP2, ZFHX3, RPL22, RPSA, CNTN1, SLMAP, ATP6V0C, MRPL17, RER1, CH25H, P4HA2, WWTR1, UNC5B, UPP1, LIMA1, CCND2, TENM4, HGSNAT, SNRPB, UQCR10, NBL1, TET2, COPS9, ITGB1, ERAP2, LRRC15, ATP13A3, IGFBP5, MYO9A, DDIT4, CCPG1, PDGFA, CXCL14, SRRM2, GTF2I, PTTG1IP, HILPDA, HSPA8, DOCK1, ECM1, TPI1, FERMT2, CCT8, ESYT2, GXYLT2, BST2, RPS8, MAST4, MYL9, FIBIN, PLSCR1, PSME1, TYROBP, S100A4, TGM2, MME, SOX9, PKD1, TG, KLHL3, LAMA2, RANBP2, EML4, SFRP4, ZNF638, AGO3, NEO1, SNU13, HOOK3, OASL, NECTIN2, ISYNA1, NR1D2, FAM107B, HEG1, CSRNP3, NT5E, ARPC3, YWHAB, MMP2, MYLK, TMEM50A, MT-ND6, NUCKS1, PLK2, CMTM3, PPDPF, PYCARD, ENPP1, APOE, AGAP1, IL15RA, IL1B, PICALM, RPL22L1, SPTAN1, FGF1, MMP1, SMOC2, IFI44L, PSMB5, NALF1, SEPTIN7, ATP5ME, C12orf75, CLMP, CDK2AP1, RPS13, DRAP1, ENAH, ALKBH7, PPP1CB, EPC2, SGCD, AHNAK2, PARP14, ZBTB20, GRP, MT-ATP8, SEMA3C, SSR3, CD40, TNIP1, EIF4EBP1, ISG15, UBB, SLC20A1, LGALS3BP, IGFBP2, BTG1, YBX3, CCDC80, QPRT, MATN3, FBN1, TUBB2A, BPGM, GJB2, KCNE4, STIP1, DERL3, PALLD, TTC14, GUCY1A1, APOL6, CHLSN, CUL3, ILF2, SPECC1, IFITM3, UTRN, RGS5, SERPINH1, FBXL7, TWIST2, NTRK2, BGN, CEMIP2, LMNA, PPIF, COL11A1, HP1BP3, PLPP3, CDK13, SELENOP, MAP3K5, ASH1L, NPNT, CCN2, SLC38A10, SMC4, SPRY1, GREM1, PDLIM5, RPS7, LDHB, MPHOSPH8, VAMP2, FBLN1, ATP10A, CLIC4, EMP3, SEPTIN11, TAPBP, EPHA3, NTM, CD63, PPFIA2, PHF20L1, ISCU, PSMB10, TBCA, PDCD5, THSD4, LSM8, ATP5PB, APCDD1, KCNT2, FADS2, AIM2, MBOAT2, MMP7, GBP5, CXCL9, CUX1, TPM3, FXYD5, AKAP12, ANXA1, ANPEP, EEF1B2, PDPN, TTC3, HAAO, SERPINI1, SH3BGRL, MAGI2, RPS19, ERRFI1, MSC, CRISPLD2, MAP3K2, PLEC, MRPL12, HSP90AB1, GLS, TOM1L2, ATP5PO, ENO1, HSD17B6, CTDSPL, SLIT3, HTRA1, PDE3A, FOXO3, ANKRD36C, RPL19, PSMA5, MAFF, KANSL1, TAP2, SLC16A3, ATP5MK, EPS8, C5orf46, DPT, LMOD1, UBL3, PSME2, MEIS2, CHCHD2, PDGFD, STEAP2, DDAH1, SLC2A5, SRSF6, PTX3, FLRT2, ERO1A, FGL2, TCF12, COL7A1, ZMYM2, PROS1, MSANTD3, RBMS3, SERP1, NBPF1, ZNF423, ISG20, NFKBIA, SNED1, MGP, CACNA2D1, NDUFS3, DYNLT1, HIP1, CPXM1, IFIH1, TNFSF9, CFL1, KIDINS220, ARIH1, PDS5B, HMGA1, ROR1, USP18, MRPL36, SDC2, LY6E, TNFSF10, BTG3, ITGB5, PRELID1, UBC, TMEM158, TIPARP, CHN1, HNRNPUL2, NOTCH2, ATP5MC2, ZFP36L1, PGD, OAS2, TASOR2, AQP1, ARL4D, CXCL1, FTO, RORA, SHOX2, RPL28, UQCR11, HIPK3, CD302, EXT1, PLEKHH2, PSD3, LGALS1, S100A1, PHYKPL, H2AZ1, IGFBP3, MBD5, CST3, ELK4, SMAD2, MAT2A, COL8A1, C1QB, GOLIM4, ZNF83, SLK, PLCL1, BTG2, ASPN, EIF2S2, CRTAP, PREX2, TFPI2, IDS, GSTP1, CXCL6, RNASEK, FN1, TUG1, BIRC3, LITAF, HLA-B, NFE2L2, SERPINA1, GLIPR2, CBX3, RIPK2, EEF1D, COLGALT1, HSP90B1, MKLN1, COL6A2, PKD2, DMD, CSRP2, GSN, TCP1, TBC1D5, NFIA, COX8A, ABRACL, AHR, ATP5MF, C1QBP, NEDD9, GBP3, AKT3, PTPN14, MXRA8, PABPN1, HOPX, NDRG2, XBP1, PBX1, TMEM208, MARVELD1, TGIF1, BICD1, RSAD2, TRPS1, BMP1, PPA1, MYH10, DEPTOR, NFAT5, THBS1, EGFL6, PSMB2, SYNJ2, IGF2, GALNT10, LIMCH1, MIB1, RPLP0, ANGPTL4, CEBPD, SPP1, TMSB10, FER, HIF1A, CYTH3, FOS, BEX3, RCN1, TREM1, DLC1, HLA-E, RPL18A, PIEZO2, ATP5PD, SH3PXD2A, NBPF10, ITGAV, PLXNC1, SEZ6L2, NANS, XAF1, COL5A3, EIF4G3, UBE2D2, PSMB9, EPHX1, WSB1, CST1, CRABP2, BID, CAVIN1, IL4I1, SPARCL1, CTSB, SEC61G, TGFBI, IFIT1, TGFBR2, GLRX, CDKN2B, PPP1R15A, PPIB, CXCL2, PER3, SUGCT, NR4A2, HAPLN3, SIK2, IL6, CCT4, HAS2, SLC34A2, NR1H3, RND3, POGZ, RGS10, SCAND1, SERINC5, TMEM176A, CENPX, DCN, ZMYND11, SLC2A3, MTR, PSMA6, SSR2, TCEAL9, COL8A2, CDH11, OPTN, PDE5A, STAT1, RAC2, SEM1, SMARCA2, PLXDC2, PAWR, NBPF15, MAGOH, FGF7, PEAK1, SLC7A7, KCNJ15, GAS6, AKR1B1, COL10A1, FOXC2, EIF5A, CDCP1, ABHD2, CNIH4, KIAA1217, CAPN2, PODNL1, COLEC12, RPS21, RAB6A, CD44, ABCA8, WNT5B, PABPC1, CERS6, SLC3A2, BAG3, MEF2A, COX7A2, ENOX1, UXT, COL16A1, KIF13A, CHSY1, AOPEP, PDIA3, HSPD1, PTPRM, LIMD2, ARL6IP5, SNX6, SELENOK, PHACTR2, LSM7, HSPA6, ARID1B, IRF1, COL1A2, SNRPG, PSMD7, ZFHX4, CALCOCO1, ITGA1, CCL3, OGT, CCL4, CADM1, CCNY, RTRAF, BHLHE41, PSMB3, CYGB, FOXP1, ERV3-1, RNF114, CCND1, ADM, ZEB1, PELO, NRP2, S100A6, KLF6, DAPK2, TDO2, ARHGAP10, LRBA, ITPR2, HLA-DRA, MACF1, RNF7, GPCPD1, REV3L, FBXO11, SARAF, SERPINE2, RPS3, KDELR2, SNRPD1, HAPLN1, FST, DPYSL3, ABL2, RABAC1, ADRM1, CD82, TNC, ISLR, EIF3I, MBNL1, PTTG1, KIRREL1, CAMK1D, DSC2, NPDC1, MIF, PLAUR, IFI30, LOXL2, LTBP3, THY1, PTN, ANTXR1, NAALADL2, C1QTNF7, CALM2, EPS15, LTBP4, CACNA1C, MXRA7, CTSL, ATP5F1C, OAS1, GBP4, IRF2BP2, COL4A2, ANO1, ALDOA, CEBPB, ZNF503, MFAP5, SELENOS, FCER1G, CCNL2, CXCL10, COXFA4L3, NCOA2, JPT1, OAS3, CTSC, SLCO3A1, TBC1D4, CD248, IL32, FTL, DIP2C, PLOD1, NDUFS5, CSNK2B, RASA1, HSP90AA1, MSX2, MYOF, DNPH1, TSHZ2, KHDRBS3, MAP4K4, CAMK2D, ARRDC3, C1QC, SAA1, VDAC1, MRPS18C, MT1E, FXYD1, NDUFV2, PHIP, PCGF5, ENDOD1, MMP14, AEBP1, CDK14, IMMP2L, RPN2, CAPNS1, COL6A3, NAMPT, IL24, PARD3, SYNPO, EIF1, EIF4A3, G0S2, OGA, RBM3, COL4A1, TUBA1C, FHL1, LHFPL6, RPS26, SERTAD1, PFDN2, FLNA, UQCRH, JMJD1C, CALR, NME2, IL7R, STMP1, RAN, COBLL1, RABGAP1L, ANKRD12, LDHA, HERC1, ZNF521, TNS1, NR4A1, MSRB3, AMOTL1, AP2M1, COL14A1, NNMT, ARHGAP42, POSTN, HSPE1, DLG1, UBE2H, PSMA2, DCBLD1, CCL2, NR4A3, CA12, RARRES1, PPIC, SVIL, GNG5, PSMB8, YWHAZ, FNDC1, MRPS15, TNFRSF6B, PRRC2B, HMCN1, PTGIS, ARHGAP21, RPRD2, SFRP2, NR2F1, PDIA6, ZSWIM6, ITGBL1, ALDH2, RASAL2, UQCC2, PAM, BIRC6, FADS1, YAP1, MRPL18, CORIN, PHLDA1, RBM25, MT-ND1, TMEM179B, BLTP1, NAV3, FAT1, TENT5A, TXNDC17, FOXO1, RAB13, WNT5A, LUC7L3, ALDH1A3, RPL14, RBX1, EEA1, ATXN1, SEC61A1, NINJ2, SELENOW, RBBP6, PLTP, STMN2, RPL18, AURKAIP1, RUNX1, PEBP1, HIVEP2, CTSZ, HSPA1B, GRAMD1A, ASXL1, ANKRD17, NEK7, IFI35, TXNIP, LDLRAD4, SERINC1, TNFAIP6, RBM8A, GLUL, BNIP3, CTNND1, ADAMTSL1, HEBP1, HSPA1A, NOP10, MITF, ROMO1, IKBIP, CCN5, SF3B5, PTGFRN, HINT1, SELENOF, MDH2, SAMD4A, UGCG, SLC40A1, KCTD12, DLX5, LRRC59, PGK1, CCT6A, RAPH1, SEMA3A, VCL, THBS2, PLOD2, NBEAL1, TIMP1, PTGDS, OMD, JUN, RNF180, OGN, SORT1, ZRANB2, KANK2, DUSP2, ATRX, MT-CO2, PTEN, AFF1, DYNC2H1, TAGLN2, NDUFC2, EBF1, ERBIN, LMAN1, NUDC, TSC22D3, MAGI3, OAZ1, SEC31A, PARD3B, RRAD, PFN1, BMPR2, TNFRSF12A, RPL8, MAFB, FAM114A1, DENND4C, RUNX2, RNPC3, CDKN1A, DKK3, KAT6B, PSMD8, B2M, TLE4, MYO1D, ADAMTS12, HSPA5, MBNL2, SMAD9, MDM2, MFAP2, CAMSAP2, DERL1, SLC1A5, APOD, NINJ1, ADAMTS1, TOMM22, BACE2, CHD9, AKAP9, ITM2C, APEX1, ALDH1A1, CNTN4, BICC1, SPHK1, VMP1, GADD45A, NPM1, ATP5F1E, ID4, PMAIP1, TNFRSF21, PCSK7, STIM2, NFATC1, SLC25A5, FKBP11, WIPI1, TCF4, CHD1, ZNF704, RPL17, FRY, IER5, SOD2, RHOB, ELOB, MMP9, AUTS2, LAP3, ATP6V0B, LOXL1, CLIC3, HECTD4, ADAMTS6, MT-ND2, ATOX1, CMTM4, BPTF, CTSK, EFEMP1, IL6ST, ZCCHC24, TSPAN5, CCL11, ITGA11, PHF14, ADAM12, CXCL5, ANKRD28, MICOS10, EPDR1, WARS1, GATAD2B, VDAC2, DOK6, AP2S1, PTPN13, TWF2, NFKBIZ, RALA, LRP1, NPC2, GPHN, PGRMC1, APBB2, QKI, PTPRS, FAU, CRYAB, PMEPA1, GAPDH, ARID4B, SF3B6, MED13L, LAMP5, CKS2, PRELP, SEC24D, DNAJA1, PSMA7, EPSTI1, PKM, RABGAP1, IRF7, IFITM1, COTL1, STK3, RPS12, WNT2, SPTBN1, GAS1, EDNRA, ANKRD11, GALNT1, MMADHC, TAGLN, EPB41L2, MRPS24, ATP5MC3, TACSTD2, ANTXR2, MMP11, CD55, FUS, CTTN, ZSCAN18, KDELR1, CYBRD1, PLAGL1, SMAD7, SLC44A1, MX1, EMCN, NHSL2, ANKHD1, ETV1, ZNF10, PPP1R10, TMEM119, IGFBP7, SSBP2, ADD1, TMEM165, ECHDC2, PRICKLE1, FMO1, NIPBL, IGF1R, TACC1, DST, ELOC, PRKD1, SYNE2, BAZ2B, EVA1A, MT-ND5, ARGLU1, COX5A, RAB32, OSBPL10, GABARAPL2, MARCHF6, MOB3B, RPL36AL, CLU, EMC6, CTNNB1, PDE1A, MYO1E, CCT7, HCFC1R1, UBR5, CKAP4, KMT2A, NDUFB11, CHORDC1, TMEM176B, COL12A1, NSD3, LAMB2, DPYD, PLSCR4, STAG1, PACS1, ATP6V1F, GADD45B, CYP26A1, GASK1B, ACTA2, NICOL1, DNAJB4, KMT2C, HLA-C, PCM1, TANC1, SMS, PRKG1, PPIP5K2, PTGER4, KAZN, PTPRD, NLGN4X, HNRNPU, CXCL3, CDK17, SUB1, HLA-A, BMI1, SESN3, PHLDA2, C1QA, ABCA6, ITGA5, TRIO, KRT7, LMO7, ARPC2, ZKSCAN1, VPS13C, CD200, PDGFC, GBP1, USP9Y, MAN1A1, DYNC1H1, LIFR, IER3, RHOA, TNRC6B, RELB, GOLM2, JAM3, GOLGB1, ZFPM2, PNISR, TBL1XR1, CRIP2, IFI27, FKBP4, MICU1, CPXM2, TAP1, HLA-F, BBS9, SETBP1, CCDC102B, LAMA4, S100A2, SYNPO2, PDLIM7, ARHGDIB, SVEP1, TNS2, ASAP2, IER3IP1, XIRP1, HSPB6, PTMA, NOTCH3, TM9SF3, ADGRF5, CCN1, HM13, HACD3, FKBP10, ERGIC3, MYH9, NCOR2, TIMM13, ECM2, ADAMTS2, PSMA3, ELF2, FNDC3A, MEGF10, ADD3, RPL39, KLF12, IGF1, CDKN2A, NPHP3, HSPB1
